Gene lists read by software from the paper's tables and supplementary files (Rummagene). Names were converted to human gene symbols, whatever the organism studied; row order is not kept.

Genes (57): ABCC1, ARID1A, ARID2, ATP1A1, ATR, ATRX, BRD3, CDKN1B, CIC, CTCF, CTNNB1, DAXX, EIF4A2, EP300, EPHA2, EPHB6, FANCC, FANCE, FANCM, FAT2, FGFR1, FLT3, FRMPD4, FUBP1, HSP90AB1, IGF1R, IRS2, JAK1, JAK3, KLHL6, KMT2C, KRAS, LRP1B, MAP3K1, MITF, MLH3, MSH2, MUTYH, NSD1, PALB2, PIK3CA, PPM1D, PRDM1, PSMB5, PTEN, RB1, RBM10, RNASEL, ROS1, SMARCA4, TBX3, TGFBR2, TMPRSS2, TNFRSF14, TP53, TRRAP, ZFHX3
Column: Table_1.XLSX-Sheet1-Table_S1_Somatic_mutations_identified_in_the_patient_with_endometrial_carcinoma_using_next-generation_sequencing
Caption: detected, including putative or known functional mutations in PTEN, ARID1A, TP53, FBXW7, and KRAS (**Supplementary Table 1**)  Click here for additional data file

Paper: PMC7670051
